Gene lists read by software from the paper's tables and supplementary files (Rummagene). Names were converted to human gene symbols, whatever the organism studied; row order is not kept.

Genes (5): SLC6A4 DRD2 DRD1 DNMT1 NR3C2
Column: MEC-30-4118-s001.docx-3-Genes
Caption: Center for Biotechnology Information (NCBI) GenBank. For information on the sequences used see Table **S1**  Supinfo S1  Click here for additional data file

Paper: PMC8457231
